Paper: PMC4809659
Gene lists read by software from the paper's tables and supplementary files (Rummagene). Names were converted to human gene symbols, whatever the organism studied; row order is not kept.

Column: ijo-48-05-1837.nxml--Symbol
Caption: From this selection, 39 candidate genes were identified as targets of miR-26a and miR-26b (**Table II**)  Putative candidate target genes regulated by miR-26a and miR-26b in RCC cellsPLOD2LOXL2EZH2INHBBITGA5TMCC1HAPLN1ST8SIA4DUSP4TAP1TTKFUT11TPX2FCGR1BNEFLPYGLCCR5CEP55LILRB2CPLAMA4LPPR5P2RX7BIRC3SLC1A3FN1DNAH11FAM57AVCANC1orf162LOXARL11FAM78ASOX11RASSF2SLAMF7MS4A7CXorf36SLFN13
Genes (38): PLOD2 ITGA5 RASSF2 LOXL2 DUSP4 FAM78A EZH2 CCR5 BIRC3 FN1 PLPPR5 TTK CEP55 ARL11 HAPLN1 LOX SOX11 SLC1A3 LAMA4 CP LILRB2 VCAN ST8SIA4 TLCD3A POFUT4 TAP1 DIPK2B PYGL C1orf162 SLFN13 DNAH11 TPX2 SLAMF7 P2RX7 INHBB TMCC1 MS4A7 NEFL
